Paper: PMC4287808
Source: Rummagene, which extracts columns of genes from supplementary tables. Genes are given as human symbols even where the study used another organism, and not in the table's order.

Column: main.nxml--Gene_name
Caption: predisposing hypertension (SLC2A9, STK39), and CDKN2BAS for heart attack. The complete references were in **Table 2**  The list of candidate SNPs/genes.This table lists the 20 candidate SNPs used in search for pair-wise interactions. The Gene name column gives the gene in which the SNP is located; the Disease column gives which disorder the SNP is previously identified to have associations, and the literature source is given in the Reference column. The MAF column contains the minor allele frequency of the SNP calculated by the samples of this study; the OR (T2DM, obesity, hypertension) columns give the odds ratio calculated using current samples by a two-way contingency table, which provides a direct evaluation on the SNP relevant disease riskHypertensionCDKN2A/BCDKAL1HHEXIGF2BP2KCNJ11PPARGTCF7L2WFS1FTOAPOA5INSIG2MC4RATGR1SLC2A9STK39CDKN2BAS
Genes (13): APOA5, CDKAL1, FTO, HHEX, IGF2BP2, INSIG2, KCNJ11, MC4R, PPARG, SLC2A9, STK39, TCF7L2, WFS1
